Paper: PMC8899101
Gene lists read by software from the paper's tables and supplementary files (Rummagene). Names were converted to human gene symbols, whatever the organism studied; row order is not kept.

Column: ijgm-15-1865.nxml--Description
Caption: immune cell biomarkers in GC, while it was negatively correlated with NK cell’s biomarkers (**Table 2**)  Correlation Analysis Between AGT and Related Genes and Markers of Immune Cells in GEPIARB cellCD79ACD4+ T cellDendritic cellNRP1ITGAXHLA-DPB1HLA-DQB1HLA-DRAHLA-DPA1Th2 cellSTAT5AIL13TregCCR8STAT5BTGFβ(TGFB1)TAMCD68IL10M2 macrophageVSIG4MS4A4ANK cellKIR2DL3KIR2DL4KIR3DL1KIR3DL2KIR3DL3KIR2DS4
Genes (22): CD68, HLA-DPB1, CCR8, VSIG4, HLA-DRA, KIR2DL3, KIR3DL1, STAT5B, CD79A, HLA-DQB1, ITGAX, HLA-DPA1, KIR2DL4, MS4A4A, KIR2DS4, KIR3DL3, NRP1, STAT5A, STIM1, IL10, KIR3DL2, IL13
